Paper: PMC5805548
Source: Rummagene, which extracts columns of genes from supplementary tables. Genes are given as human symbols even where the study used another organism, and not in the table's order.

Column: oncotarget-09-7204.nxml--Family
Caption: Cytokines (Table **2**)  Summary of cytokines and their functionsIL-1IL-4IL-6CXCIL-10IL-12TNFINFTGF
Genes (6): TNF, IL10, IL6, IL4, CBLIF, IL1B
